Source: Rummagene, which extracts columns of genes from supplementary tables. Genes are given as human symbols even where the study used another organism, and not in the table's order.

Genes (75): A3GALT2, AACS, ADAT1, AFAP1L1, AGXT2, ARSA, AVPI1, BTBD3, CADM2, CALB1, CCDC12, CEP162, CFAP210, CHID1, CIMIP6, CSF2RB, DYSF, ELMOD2, FAM169A, FBN3, GABRR3, GFM2, HNRNPDL, HTR1D, IHH, IL17B, KCNH6, KCNT2, KIF6, KIF9, KLHL18, KRT1, LMAN2, LUZP1, LYAR, MXD3, NBEAL2, NCAM1, NEU3, NHEJ1, NSA2, NSD1, OAS2, PAX2, PCYOX1L, PDE3A, PHC2, PHOSPHO2, PHOSPHO2-KLHL23, PLAAT3, PPIG, PRELID1, PRPS1L1, PTPRO, RAB24, RERE, RHBDD1, SCOC, SETD2, SNTB1, SP9, SPART, SPCS2, SPMIP7, SYNGR1, TANK, TRIM44, TRMT1L, WASF3, XKR6, XRRA1, ZNF329, ZNF488, ZSCAN18, ZSWIM6
Column: tp201636x8.xlsx-Blad1-Table_S5_Top_100_genes_from_the_gene-based_tests_of_association_based_on_the_meta-analytic_discovery_sample; tp201636x8.xlsx-Blad2-Gene
Caption: Click here for additional data file

Paper: PMC4872459
